Paper: PMC11544390
Gene lists read by software from the paper's tables and supplementary files (Rummagene). Names were converted to human gene symbols, whatever the organism studied; row order is not kept.

Column: mmc1.pdf-3-Unnamed_0
Genes (8): CD163 MRC1 VEGFA CD86 MANF CSF1 IL10 HGF
